Paper: PMC4754470
Gene lists read by software from the paper's tables and supplementary files (Rummagene). Names were converted to human gene symbols, whatever the organism studied; row order is not kept.

Column: BMRI2016-6817502.nxml--Name; BMRI2016-6817502.nxml--Molecules
Caption: and LUMO energies, HOMO-LUMO gap, hardness, and softness of all drugs are summarized in **Table 2**  Energy (atomic unit) of HOMO, LUMO, Gap, hardness, and softness of all drugsMitoxantroneD1D2D3D4D5D6D7D8D9D10
Genes (6): DIO3, ACKR2, MAB21L3, UBA7, DIO2, CENPX
